Paper: PMC9601224
Source: Rummagene, which extracts columns of genes from supplementary tables. Genes are given as human symbols even where the study used another organism, and not in the table's order.

Column: cells-11-03283.nxml--Unnamed_1
Caption: observed in the genes above were compared to the RNA Seq expression data in **Table 1**  Comparison of expression of differentiation, restitution, and obesity-related genes between RNA Seq and HIEC-6 and FHs74 Int in the in vitro dataHES2CARD9TRPC5SLC19A2FBXW7MBOAT2STXBP4SPARCL1UTS
Genes (8): CARD9 FBXW7 HES2 MBOAT2 SLC19A2 SPARCL1 STXBP4 TRPC5
